Paper: PMC6830112
Source: Rummagene, which extracts columns of genes from supplementary tables. Genes are given as human symbols even where the study used another organism, and not in the table's order.

Column: cells-08-01260.nxml--Symbol
Caption: two dozen of “true” CMA substrates have been listed, and they are depicted in **Table 1**  CMA substrates with an established function in cancerGAPDHHK-2PKM2TP53Mutant TP53MDM2PUMAAF1Q (MLLT11)c-MycIκΒCHK1Vav1HIF-1αNCOR1PEDEPS8RND3ANXsTFEBEGFRGAL3RKIPUBQLN1Bcl2-L10
Genes (15): BBC3, CHEK1, EGFR, EPS8, GAPDH, LGALS3, MDM2, MYC, NCOR1, PEBP1, PKM, RND3, TFEB, TP53, UBQLN1
